Paper: PMC5546725
Gene lists read by software from the paper's tables and supplementary files (Rummagene). Names were converted to human gene symbols, whatever the organism studied; row order is not kept.

Column: pcbi.1005653.s002.xlsx-CORFs_July13-Human_Symbol
Caption: of the CEM. Among the top 10 predictions for these CNorfM genes (Fig 5, **S1 Table**)  Top pathway predictions for uncharacterized genes (related to Fig 5).(XLSX)  Click here for additional data file
Genes (344): RMC1, TERB2, GLMP, CFAP276, RIOX1, C16orf90, C10orf62, DORIP1, CFAP47, C6orf15, BCLAF3, C9orf78, MKRN2OS, ILRUN, ZFTA, CFAP161, C2orf69, AIRIM, CFAP20DC, TCIM, VXN, MTRES1, FNDC11, NOPCHAP1, TRMO, CFAP410, HDIP1, IFTAP, C12orf56, LDAH, MTNAP1, C1orf159, C11orf71, C4orf46, BRME1, CLMB, SPACA9, C3orf70, BORCS7, COXFA4L3, C10orf90, C14orf180, CARNMT1, TEDC2, ABHD18, C1orf21, C8orf82, EPCIP, FNDC10, MICOS13, C11orf68, DNAAF9, MACIR, C14orf93, MEIOC, ODR4, C9orf50, C19orf67, C2orf81, C3orf52, CIMIP2C, C8orf33, C19orf12, C6orf89, C11orf52, CCDC184, STEEP1, TIMM29, C1orf116, C9orf85, BORCS6, FAAP20, MRNIP, C3orf80, KDF1, MOSMO, TEX46, SELENOH, ARMH3, C9orf40, CFAP157, BBLN, AKAIN1, POU2AF2, SPMIP3, PCARE, ECRG4, LMNTD2, C6orf120, UQCC3, ADISSP, C4orf17, C4orf36, RTRAF, REX1BD, C5orf52, RUSF1, C8orf76, MYDGF, TRIR, FAM174C, SPINDOC, CCDC185, C8orf74, C19orf18, C5orf24, C19orf53, C9orf152, CCDC198, C16orf86, DIPK2A, PRR32, C20orf141, C12orf71, C11orf65, C4orf51, C9orf43, HROB, C1orf53, CSTPP1, CFAP96, TEX44, PRR29, SPMAP1, C8orf58, VPS35L, BMERB1, CFAP69, RIMOC1, C11orf97, C15orf40, CCDC186, SPMIP6, CZIB, MTRFR, HIKESHI, CDIN1, MAB21L4, ZC3H11D, C17orf58, CFAP54, RAB5IF, SDHAF4, CFAP298, C14orf39, CFAP418, TEKTIP1, C6orf136, C1orf52, C11orf16, INAVA, C11orf58, ARMH4, CHCT1, METTL26, C15orf61, C12orf43, C5orf22, ARK2N, C6orf141, INTS15, MYG1, C2orf76, PHAF1, C16orf89, CXorf38, SMCO1, FREY1, JHY, ZSWIM9, FAAP100, PGBDF, HOATZ, C1orf74, DDIAS, CIMIP7, C8orf48, C10orf105, C2orf68, ARMH2, STUM, IL40, TMEM273, RLIG1, ANGPTL8, C12orf57, NDUFAF8, C21orf91, AKAP19, TMEM267, TEX47, PAXX, CFAP20, C2orf72, TEX55, TRAPPC14, REC114, C14orf119, C16orf78, BKGD, C10orf120, UQCC4, SPOUT1, FERRY3, TSLIG2, SHLD1, PRR30, C18orf32, C3orf38, C11orf96, CFAP126, C17orf100, C11orf87, FAM241B, C5orf34, SAXO5, EOLA1, CYSRT1, C11orf24, FSAF1, NKAPD1, CABCOCO1, WDCP, C2orf42, CFAP206, SPX, CIMIP6, C7orf57, C12orf42, AJM1, CIMIP1, MCEMP1, C3orf18, STPG3, C20orf96, TMEM268, C1orf54, CFAP300, CFAP97D1, STPG4, C1orf216, C3orf62, HPF1, C18orf54, DGLUCY, TMEM266, C11orf91, BNIP5, NATD1, SPMIP5, C19orf38, C6orf62, C1orf174, SAMTOR, C1orf198, C19orf47, PIERCE2, C5orf47, C1orf50, VSIR, LRMDA, DEMA1, INSYN1, C2orf80, EPOP, DEPP1, SNORC, ERG28, C16orf96, LIAT1, C11orf86, CFAP107, CFAP299, C19orf44, C7orf25, CPLANE1, NCBP3, C5orf63, CIMIP5, MAJIN, C1orf35, TEDC1, PIERCE1, KICS2, C1orf105, DCPH1, TMEM250, SHFL, FAM241A, C8orf34, TASL, SPMIP7, CCDC32, C22orf23, C19orf81, FIMP1, SPMIP4, MISO1, C5orf15, C5orf46, C1orf226, AOPEP, C15orf62, TMEM263, FIRRM, NOL4L, CFAP68, C16orf54, RMP64, C1orf210, ATP5MJ, PRMT2IP, CFAP119, SOFU1, QNG1, C10orf88, C19orf25, C1orf56, C4orf33, C6orf118, CARD19, DIPK2B, C9orf72, CFAP95, TIGAR, CEP15, CFAP90, SPATA46, EMSY, RBIS, KPLCE, SPRING1, C1orf185, C16orf95, FAAP24, C17orf75, HAPSTR1, CHLSN, CXorf65, CLBA1, CYBC1, C16orf46, PGCKA1, CFAP141
